Paper: PMC7200744
Gene lists read by software from the paper's tables and supplementary files (Rummagene). Names were converted to human gene symbols, whatever the organism studied; row order is not kept.

Column: 41408_2020_317_MOESM1_ESM.docx-1-Imprinted_genes
Caption: methylated control (Methylated Human DNA Standard, Zymo Research, CA, USA) was bisulfite converted, and PLAGL**1**  Supplemental material
Genes (8): CDKN1C, IGF2, KCNQ1, SLC67A1, GAPDH, HPRT1, POLR2A, PHLDA2
